Gene lists read by software from the paper's tables and supplementary files (Rummagene). Names were converted to human gene symbols, whatever the organism studied; row order is not kept.

Genes (17): SELP CREB5 CLEC6A S100A12 F3 SLC22A4 ENTPD4 CYP4F3 TNFRSF10C BST1 IL17A G0S2 CEACAM3 HPSE MPO FPR2 MME
Column: pone.0298775.s001.xlsx-NRGs-Genes

Paper: PMC11045082
